Paper: PMC6798174
Gene lists read by software from the paper's tables and supplementary files (Rummagene). Names were converted to human gene symbols, whatever the organism studied; row order is not kept.

Column: fped-07-00412.nxml--Marker
Caption: transient myeloproliferative disease, making it an ideal candidate for MRD monitoring in these subtypes (**Table 2**)  Markers for MFC-MRD in AMLCD33CD34CD45CD117HLADRCD13CD14CD15CD11bCD38CD123CD371CD45RACD99CD2CD4CD7CD56CD11aⱡNG2Ⱡ
Genes (16): KIT, CD14, FUT4, CD34, NCAM1, CLEC12A, CD38, CD2, CD7, CD99, IL3RA, CD33, ANPEP, PTPRC, CSPG4, CD4
